Paper: PMC11118997 (part 3 of 4)
Gene lists read by software from the paper's tables and supplementary files (Rummagene). Names were converted to human gene symbols, whatever the organism studied; row order is not kept.

Column: 12931_2024_2848_MOESM1_ESM.xlsx-Table_S5-Table_S5_The_result_of_MR_analysis_and_sensitivity_analysis_for_FVC_decline
Genes (2445): GBA1, TOP2B, DPP4, ADORA3, LY75, TG, CCR10, PSENEN, ROCK2, HSD17B1, SYK, SNCA, SLC7A7, FPGS, SLC22A5, NUP210, ANKK1, VWF, MAP3K6, DYRK2, FARS2, SLC12A3, PRKCE, TRPM7, CD164, APAF1, CYP26B1, FAAH, DNASE1L3, IL17RC, IFNL1, CSK, CDK10, ACVR1B, PSAP, SERPINA1, PTPN22, MBNL1, DEFA4, MAST2, MASTL, SLC5A3, FCRLA, FUCA1, CD300LB, CA11, BST1, CLSTN1, AHR, TLR9, ALB, ALOX15, XCR1, H6PD, PIM3, SULT1A2, KCNB1, NAXE, RARG, STK32B, KIR2DL1, VSTM1, FCRL6, CDC7, CALM3, CHRNE, SLC1A7, HKDC1, SPOCK2, LILRA6, AKR1A1, NCSTN, KLRC1, IL2RA, HSD17B11, CRELD2, ITGA5, SLC12A2, P2RX5, PLIN2, KCNQ4, SCN8A, PDE4B, CD34, CD93, C5, HYAL3, ERAP1, GZMA, ADM, ASGR1, PDE6C, SLC24A1, CYP2J2, PASK, CDKN1A, CTSE, CHST13, GSK3B, HSP90B1, WFIKKN1, PLEK, IL17D, LTBR, PF4V1, CD63, TSSK6, EPHA1, C1QA, TUBB2B, LRG1, TIE1, GALC, LAMB3, ACP2, AMPD3, BRSK1, CR2, IL1RAP, SLC6A19, LTB, CACNA1A, CYP17A1, CACNB3, DAPK3, IL12RB1, TFPI, SNRK, GFPT1, NEK9, GPR83, KCNS1, PSMA4, CCL28, AURKA, C1QTNF6, CAPN1, STK3, CLEC3B, MARK4, SCGB3A1, MAPKAPK3, FBLN2, PTK2, CNGA4, EIF2AK2, NECTIN3, SFN, SMC3, LRRN1, PRKAA1, FN1, RCE1, ERCC5, PPIL3, IFNAR1, LACTB, UTS2, C1RL, QSOX1, VN1R1, MAP2K3, KCNG2, MSLN, PRADC1, TESK2, ABCC3, CRB2, BCL2L2, SMG1, GNAS, MGST2, GSTCD, PDE4D, IMPDH1, SERPINC1, GPBAR1, ESR2, CTSG, IDO1, SIGLEC11, SCGB1C1, CDH1, TLR10, VRK2, SLC47A1, PHOSPHO1, COL15A1, SLC12A6, IL24, CTSB, PPIF, SMN2, CYP27A1, ADH5, PREP, FKBP2, VIM, CLEC11A, MLYCD, CORIN, MUC1, SPINK2, ADAM10, GLP1R, CHSY1, MAPKAPK2, PKD2L2, ACVR2A, POMC, HAGH, C2, KCNT1, NOD1, TRPC6, CR1, KLK14, MAP3K2, FAM20A, NID2, MYO3B, VASH1, KMO, CD38, SULT1A1, INSL3, UGCG, CD40, FCGR2A, CCR6, H3-3B, PLTP, SLK, SMAD3, BIRC2, LATS2, ERN1, PLXNB1, SLC7A8, CTSD, METAP1, APOL1, EIF2AK3, EDAR, HPGD, YWHAG, H3C6, GSTK1, HSP90AB1, WNT10B, CD274, FUCA2, PDGFC, NAE1, CACNA2D4, CTSW, GMNN, KCNC3, GLB1, SRD5A3, FAS, ALDH3A2, FGFR2, ACP5, SEMA4D, HSD17B3, CD300A, ATF1, HDAC4, HDAC3, TRPV4, CD83, KCNK6, STK17A, FPR3, HPD, LEPR, FOLR3, ENPP2, CHST11, HSPA1B, MLKL, NRG1, CASP3, MAST3, RNPEP, COL9A2, MGP, VIPR1, OAS1, WNT5B, USP47, PARP4, MATN2, LOX, PCSK6, PSMB6, GPR55, CRTAM, CST3, ALOX12, HSPG2, CYB5R3, CACNA1I, CD8B, CYP11A1, C4BPA, ADGRE2, SERPINE1, KCNJ2, CLCF1, TLR6, ITPR3, CTSF, ATP2B4, SERPINI1, GRIN3B, EGF, C6orf120, BIRC3, TEC, HIF1A, UGT2B11, SLC16A1, IMPG2, MR1, MTAP, RNASET2, SELP, LIPE, CD300LD, GPLD1, PGF, KDM4A, POLB, KCNK13, CA8, ACTN1, LMTK1, KLHL27, TBK1, MAP3K5, MCOLN2, DKK3, CDK9, SLC6A12, IL34, UQCC3, ICAM2, ADAMTS4, TUFT1, GRIK3, DNPEP, TRIO, GPR25, DHRS4, DDR1, CA13, CD247, BCL2A1, KCNA6, CRIM1, POLE, RORA, BSG, TPMT, TXNRD2, CYP4B1, LILRB2, RET, UGT8, PCOLCE, DLK1, GRK5, ACVR1, GART, THBS1, CYP51A1, ATRN, CCR4, ERBB2, PIGT, EFEMP2, CD180, UBA2, SERPINB1, ENGASE, TYMS, NOTCH4, IL15, AXL, NR1D2, IGFBP2, KLHL17, BACE1, LIPH, ERO1A, PRSS33, HILPDA, GPR20, BRAF, PRKCSH, DST, GABRR2, SUCNR1, TRPV3, APOD, ABCA7, CDCP1, CD226, COL4A3, ATP2A3, SOD1, CDK2, PNP, ITGA3, TAPBPL, CD3D, NMT1, LAMC1, ADAM17, MARK3, CD300C, HP, PINK1, GSTO2, LRP8, PLCG2, CD151, FFAR3, PRLR, AMH, FAM3C, PRRT3, PTGER2, CCL4L1, CACNA1E, EMILIN2, CCNE2, SIRT3, SOAT1, ITK, NR2F6, CCR5, AZIN1, TNK1, LAD1, TPBG, CHST8, IGLL1, CDK11A, PDE6D, ABHD16A, PROZ, ITGB2, CD109, CD1A, GP5, PLA2G6, AMY2B, IL21R, PPM1B, NCEH1, BRCA1, ITGAL, TNNC1, IL15RA, CXCL8, ST14, GABRD, MAPK8, KLHL21, LIMK1, INHBB, NUCB2, TRPV5, PLA2G4A, DHODH, MAPK9, CD22, SERPINB2, ABCC10, ULK1, PSPN, MAP3K13, KBTBD7, RELT, CD164L2, C4A, MYDGF, VPREB1, SRPK1, JUN, HPSE, GPM6A, ALDH3B1, DDO, TPCN2, HDAC11, PDZD2, PTK2B, BLK, PCYOX1, SEMA3C, ACRBP, MELTF, LARS1, SIRPG, PSMG3, KCNMA1, THSD1, SLC12A1, HCN3, CDK17, FKBP15, PDIA3, EVI2B, BOLA1, TPSD1, PRKCA, TUB, TKT, TSPEAR, DHFR2, CSNK2A1, SERPINB8, CHID1, DHRS1, SLC22A3, TNFRSF9, PIGK, FZD3, FES, TXN, SCGB3A2, SGK1, LIMK2, CD160, GSTP1, PPP5C, NDFIP1, KLHL12, ATIC, LPAR6, PTGFR, FAT4, PSMB5, LILRB5, IL4, SLAMF7, ENTPD6, JAG1, KDM4C, KCNN3, CDK19, BMPR2, KCNH2, COL10A1, IVNS1ABP, NPPA, NEK6, RAB35, SFRP2, PLBD1, SIRPB1, EPDR1, GFOD2, TWSG1, CRISP3, TNFRSF8, GRIN2D, H1-2, BCAT1, PLXNC1, CASP1, H4C16, TRPC1, TTBK2, NR1I3, FCRL3, KLHL25, ITGAV, LSS, DPYD, NAALAD2, NCAM1, SLC29A1, CTSA, CYP2U1, HLA-DPB1, PKN1, PRR29, FASLG, SRGN, CYP4F12, SLC11A2, FSTL4, CHRNB1, AURKB, NAGA, FER, STAT1, GPR183, SIGLEC7, ADAM28, RNASE3, F2RL1, TULP2, SCG5, ITIH4, PIK3C3, PTPRA, FCGR2C, APP, COMT, CHST10, GAA, BACE2, LGALS8, NECTIN1, IL32, FDFT1, TOR2A, TMEM9B, MPI, FCN1, RYR2, HLA-DQA2, PPOX, P2RY14, ST6GAL1, CAMKK1, GPR84, MAPK7, CDK8, RPS6KA1, WNT3, TAB1, CASP8, PRNP, CCL25, TARS1, ACVR2B, METRN, FLT1, PODN, SENP6, PCSK5, CD59, CD3E, FKBP1B, SLCO3A1, SLCO5A1, PRP4K, CAMKK2, TLR1, BTD, BOLA3, VSIG2, MMP24, CD96, CD207, VIT, MAP3K10, MMRN2, RPS6KA5, EPHB3, KCNK17, EXTL2, AIMP1, RXRA, LIG1, SIK3, CISD1, APH1A, CCL5, HRAS, AKR1C3, PPIA, CDK14, CBR1, TGFBR3, PXDNL, GANAB, THBS4, PRCP, GGCX, ITIH2, ENG, ITGAD, ADAMTSL4, SLC28A3, MC1R, IRAK3, MS4A1, SSTR3, STK36, SEMA3A, CHADL, PRB3, MAP2K1, IL18RAP, DPP7, IL12RB2, UGGT1, METAP2, F5, EGFL8, GZMB, KCNK5, MMP28, PPIG, CHUK, ATRAID, SLC6A20, FGR, CD3G, AEBP1, FCGR3A, LDHB, PDK1, CTSS, TNFRSF13C, CCNE1, PDE2A, TGFB2, TNFRSF13B, CKLF, ITGA4, NCOA3, SLC22A1, TLR5, MAP2K4, CPT1A, ANXA2, PRSS3, AGGF1, HCAR1, SELENOS, COL4A4, SEMG1, RNASE6, SPEG, FXYD2, SIK2, ROR1, KCNH8, PIK3C2B, PDE6H, COL1A1, TNFRSF4, GSTO1, CTSH, CAMK2G, HRH1, CRY2, PTPRB, CDK18, SLC6A16, LMCD1, F10, CILK1, CXCR1, SFTPB, EPHB4, MAP4K5, KCNQ1, RPS6KA2, ALDH16A1, KLHL9, RIPK2, THRA, OXTR, RPS6KL1, GCLC, OLFML2A, PLSCR1, C4B, TNXB, BST2, SPHK1, GRM2, LILRA4, PRSS22, DHRS7, CPAMD8, CASP2, DPEP3, CLCN2, MAP3K7, DGAT1, PDE4A, CPA5, AKT3, PIGF, CATSPER2, SUMF1, DNMT3B, CCR9, PTAFR, COL9A3, SLC5A6, PTPRG, PI3, IMPA1, CNR2, DOT1L, IKBKB, ATP2A2, CDK5R1, PSEN1, SCD, THNSL2, CDH13, TRPV6, OXER1, CD79B, MLX, BPI, MCL1, FKBP7, SLCO4A1, IL17RB, HDGF, TUBB1, CCL4, PLA2G4B, PTPRS, COL19A1, NAAA, TLR2, SMPDL3A, MAP3K9, TFRC, BAD, HLA-B, ZAP70, HNMT, TLR3, MASP2, CD200R1, CD68, CLEC10A, B2M, GPR17, CSNK2A2, LPAR5, FCRL5, ME1, CHGB, MPZL3, STAT5A, RAD51, TNFSF8, TMIGD2, SNAP29, ZP3, CSNK1G3, MMP11, GAS6, GALE, PTK6, S100A12, EDN1, TMED9, AOAH, KLHL7, DSTYK, DYRK1B, GPR65, SLC40A1, CAPZA1, TNFAIP2, TNFSF13B, CXCL6, KLHL26, LY9, DRD4, SIK1, SLC6A6, ICOS, CR1L, ATG4C, GALNT2, DPEP2, PRKG2, KLHL23, ATP2C2, CSNK1G2, GRK7, MVD, TK2, FOS, TBXAS1, ABCC6, CCL3L3, VEGFA, HTRA3, HEXA, H3C4, TLR4, CSF3R, TRPC3, INSR, GZMM, P2RY13, SPARC, PLK1, UCHL3, MAP3K3, PRKCD, CNP, PDE8A, CES2, BLM, AKR1B1, MUC6, THBS3, PSMB1, CD101, EIF2AK1, GRK6, SMO, SHISA2, IL6, GYPB, ATP2A1, COL13A1, HBEGF, ABCC2, EFNA5, CSF1R, CXCR6, FGFR4, SMPD1, COL6A1, SLC2A5, LOXL3, ABCG1, CD244, HLCS, JAK3, EPAS1, TULP3, PARP2, LRRC4, RYK, KBTBD11, CELSR1, RPN2, TPP1, IL4I1, SECTM1, ICMT, PDF, GRIK1, BTNL8, SLC12A9, GPR18, SCARB1, PIK3CG, APOBEC3G, NID1, MAPK6, OBSCN, MKNK2, BCL2L1, SERPINE2, CYP2C8, ADORA2B, NEK8, TBXA2R, AKT2, MAP2K2, LEP, ITGA1, RPS6KA4, CACNA2D3, GAN, CCR3, TUBA1C, PTPRJ, BTN3A3, HTT, PTPN7, ITGAM, CDKL3, CAPN2, ACLY, EGLN3, CD4, HCAR3, OPN3, CPXM1, PTPN2, DCPS, ABCC1, ITLN1, TNKS, COL11A2, IL18BP, IL10, STK10, CLCN3, JAM2, UGT2B28, RPN1, KLHL2, GPC1, TNFRSF10C, ITGAE, P2RY12, ATP1B3, NQO1, MAP3K14, ANPEP, IL11RA, GRIN3A, ATP7B, STK17B, KYNU, PTP4A2, PRKCZ, STK38L, ABHD12, ITGA2, TNFRSF10A, P4HA1, PIK3CB, CD7, CD69, ROR2, APH1B, TAOK3, OCLN, SLC41A2, RIOK1, ITGA7, FSTL1, PLAUR, SPINT2, FBP1, VCL, IGSF11, KLHL20, PROS1, POR, RTN4RL1, MPL, FNTB, FCRL1, KLRC2, IL18, ALDH9A1, GPR3, PSMA7, GGPS1, CASP7, IGF2R, CFH, CACNB4, ST3GAL1, EDEM2, DPP9, GFM1, CALCRL, NAMPT, PTGDS, CA2, GSTM5, DHRS4L2, ABCB4, AGA, PI16, ADORA1, SLC39A6, RIPK3, SLC18A1, TEK, DPP8, HLA-DRA, TXNRD3, HPX, RAMP1, SERPINF1, MANF, CCNH, JAK2, EGLN2, DAGLB, CTLA4, LAIR1, ALDH1A2, CD86, TOP1MT, LNPEP, RANBP2, KBTBD8, PEPD, KDM1B, WEE1, GHRL, LRPAP1, SIRT1, TECTA, STK25, EFTUD2, TUBE1, CYP1B1, PLAT, POGLUT1, SERPINB9, PVR, SOAT2, IL40, CYP2E1, TNFRSF10B, IFITM1, FGFRL1, RPS6KB2, EPHB2, ADAMTS10, GSTM1, DHRS3, CXCL10, ARSG, ANTXR2, TCN1, ERBIN, SGSH, ADGRG1, ITPR2, CD36, HDAC7, TYMP, KLHL30, FCAR, NCOR2, PTPN12, EMID1, LAMC3, GUCY2C, NOG, SORD, SIDT2, ELOVL6, IL7, ENPP3, TYK2, ACP1, ULBP2, COL6A3, S1PR4, GPR35, NR1I2, PROC, MMP15, GPX2, IL33R, IGF1R, MARK2, PARP3, TPCN1, PSMB4, TNFRSF17, LTBP4, SLC7A5, UMPS, CCND2, C1QB, TAFA1, MPZ, BMP2K, KLHL33, COPA, ADK, GPX4, ALDH4A1, ADHFE1, KLHL3, CBR3, YARS1, RETN, CD320, BRD2, IFNAR2, PTX3, GYPE, ADRB1, HSPB1, SCN9A, ACP6, SIGLEC6, UGT2B17, AKR1C2, RAF1, NAGLU, DRAXIN, CCDC3, GFER, H3C2, WNK2, IL10RB, HIPK1, LRRK1, SMPDL3B, TP53, SLC44A1, SCNN1A, DHFR, SIGLEC5, MAPKAPK5, KISS1R, ADAMTS1, GPX1, CCND1, LRP1, CARM1, PLGLB1, FASN, LPL, KLRD1, GUCY2D, LTA, KCNA2, MAPT, CYP21A2, ATP2B2, ERBB3, TSSK4, ORM2, ACKR1, ACTN4, ROCK1, ADA, NGFR, SCN4A, NEU1, PDGFA, HTR6, STAT6, GPR68, HLA-A, HFE, MUC4, KCNK7, TGFBI, NKTR, CILP, RORC, CD6, NTN1, GPR75, AGRP, IGFBP6, F2RL3, CD14, PSMA2, PTGS1, GPR19, PDGFB, PPIL2, TNKS2, DCK, SLC9A3, LILRA3, GALK1, OLR1, FKTN, ADRB2, KLHL24, CXCL1, PDE7B, CD48, MERTK, NPTX2, LILRA1, WDR5, LMTK2, HS3ST1, ALDH7A1, SLC9A1, CCNB1, COL4A1, ANGPTL6, FBN1, IL6ST, LEAP2, FCER1A, PPWD1, PRKCB, PAOX, PPIB, CTSC, PLA2G2C, ENPP5, GRN, FGFBP3, APOM, PSMB7, POLD1, C4BPB, APEX1, BCL2, LMAN1, FGF9, FNTA, GRIK4, CD55, STYK1, KLHL18, PPARG, KLHL8, NCR1, NOTCH1, CPT2, HLA-DOB, CCR1, GPR146, LILRB4, ALOX5, SCNN1D, ADAMDEC1, SLAMF1, IGFALS, PPT1, GSS, PTK7, GFM2, CD37, IL2RB, PPARD, PTGDR, HEBP1, IL1R1, TXNRD1, CCL4L2, GPR141, ALDH8A1, TPSAB1, MAPK13, PXDN, KCNN4, BMP8B, PSMB9, DAGLA, ICOSLG, IRAK4, TGM2, NLRP3, ALCAM, PRKD1, KCNC4, ALPL, DMPK, P2RX4, DEFA3, LGALS3BP, PLAU, ALDH6A1, SEMA4B, UTP11, NOD2, NTNG1, MAP4K1, IGFBP4, RTN4R, CXCL5, SLCO4C1, KIR2DL4, SLC67A1, SERPING1, ABCA2, DHCR7, LAP3, CDC25B, CAD, FKBP4, FKBP9, NEK10, LTB4R2, ABL1, SLC1A3, CSNK1G1, PGD, TMEM123, TXNDC12, CD84, COQ8B, WNT10A, SELENOP, GNPTG, KARS1, CDH2, HMGCR, P2RX1, HLA-C, SLC22A4, PON2, PRPF4, NEK4, SLC22A31, TAS1R3, FCGR1A, GDF10, SLC22A16, LCN8, PLD1, CD58, PKN3, CACNG6, SLC6A9, KLK1, DEAF1, SGK3, P2RY1, DMKN, PDE3B, MGAM, GSTM2, TUBA1B, FST, ABCA3, COLQ, CAMK1D, DHRS7B, MAN1B1, RSPO4, CD82, PPME1, GPA33, S100A9, SAE1, CDC25A, CD1C, FFAR2, GNLY, NR1H3, PTGFRN, PIK3CD, CES4A, GPR162, ISG15, MAPK14, C1QC, SPACA3, PPID, ORM1, IL16, IL1B, FSTL3, JAM3, TRPM2, TUBD1, SCN5A, CD9, LILRA5, GUSB, RNLS, PARP1, SENP7, SLC5A2, CHEK1, TDP1, PLK3, ADM2, S1PR1, CNTNAP3, IFI30, GPR15, YES1, SPINT1, TNFAIP6, PIN1, TACR2, F2R, CES1, PDE1B, CYSLTR2, WNK1, CD302, PAK6, H1-0, MAG, TAF1A, TIMP3, RECQL, PIP4K2C, TUBG2, MTOR, CCRL2, CGREF1, L3MBTL1, DUSP3, DNMT1, SIAE, VAMP1, PRG4, ATP1B1, OXSR1, VMO1, MYLK, DCT, LAMP3, GPR171, GPI, TTN, CCR8, PIK3R1, PRSS53, CD46, DKK2, PRMT3, LTBP2, FYN, HIPK2, SFTPD, HIPK3, KCNG1, PCOLCE2, PMP22, ABCA1, ABCC5, KIR3DL2, PARM1, ACVRL1, P3H1, SLC22A17, IL7R, REV3L, LCN2, PLD2, PRF1, SV2A, HSPA5, CAMK1, FPR1, PRKAB1, SELPLG, CALU, CNGA1, PLOD1, GNRH1, SRM, TAC3, LCAT, TGM1, P2RX7, PYGL, PGGT1B, NLGN2, CYP4V2, STKLD1, XYLT1, MRGPRE, TSG101, ENHO, PDE6G, ECRG4, CD2, ALDH2, MFNG, FGF17, ADAM23, TNFRSF19, NT5E, BPNT1, SIGLEC12, GANC, GSTT1, DAG1, NAT1, ADAMTS8, GABBR1, MSR1, HTR3A, SERPINF2, ICAM1, IGF2, KL, CXCR2, EEF2, LGR6, STK24, CLK4, IGSF8, LYN, AGRN, PPIH, ERP44, SLC4A1, CPQ, BMP2, PDGFD, QPCT, CTBS, EIF4E, XCL1, GDF11, ATP1A4, CD177, DHRS13, CBLN3, RXFP2, AKT1, KBTBD2, HCK, BTLA, IK, ABAT, EREG, EPHB6, H3-3A, NISCH, COL18A1, IL17RA, TSHR, SCP2, NUAK1, LTBP3, ABI3BP, F7, PPIE, MMRN1, BRD3, PF4, KALRN, OGA, ACACA, TNFRSF10D, KAT2B, SULT1B1, COL5A1, LPAR2, MAP3K12, CSNK1D, ALOX15B, BPHL, ENDOU, HLA-DRB1, GGT1, PLAA, DYRK4, MAP2K5, IGFBP3, PIK3R4, PRKCQ, VRK1, TRIB3, TCN2, CDC42BPA, FGFR1, CYP4F3, EPHX1, PIP5K1A, BTN3A2, RTN4, RNASE1, BMP8A, CASP9, ATP1B2, ADAM8, KLRK1, SMPD2, FKBP11, PDE9A, SRPK2, NETO2, ITGB7, HNRNPA1, SCPEP1, ABL2, CCNA2, CHRNA2, GGT7, SPP1, CSF2RB, PTPN11, ITIH3, PRKD2, CCL23, SIGMAR1, SRD5A1, PTP4A1, LYZ, PKD2, NECTIN2, QDPR, PSEN2, LAMB2, CA4, TTK, ADRA2A, TK1, PDIA6, SERPINB10, MINK1, BMP4, DHRS9, ITGA10, CPA3, GIPR, SPN, COL6A2, SIGLEC10, IGFBP7, HTRA1, TNFRSF21, PDCD1, MUC16, STK35, CCN2, PRKG1, EMC10, CD1E, DNMT3A, SLC12A7, TNFRSF1B, RLN1, PSMA6, HDAC1, CDC42BPG, AKR1C1, ANG, CETP, PLGLB2, ST3GAL2, CDK15, BRSK2, GGH, KLRB1, EIF4H, OPRL1, PGLYRP1, GSTZ1, ADGRG3, RARB, VCAN, ECM1, CDK13, ODC1, CAPNS1, RIOK2, LGALS3, PTGIR, LAIR2, CLCN1, MGLL, SSR1, CRHR2, CDK6, MGMT, LAMA2, PTH2R, COL5A3, TPH1, RNASE2, NQO2, CHIT1, RYR1, EBPL, CNDP1, GDF9, ULK2, TFF3, SLC12A4, PAK4, THBS2, MPO, KIF11, P2RY2, PRKD3, CACNA2D2, JAK1, IGLL5, BTN3A1, SLC22A15, ADGRE3, MYLK4, TRPM6, NR6A1, NENF, PEAK1, MAN2B1, DUT, GLIPR1L1, COL5A2, FCGRT, TM2D1, HMGB1, CD300LF, FAM3B, HSP90AA1, MKNK1, CCNT1, CD28, KCNJ10, ATP2C1, STK32C, CREG1, LINGO2, TNFRSF1A, CD72, ERP29, TUBB, LY96, PRR4, CDK4, ITGA9, CEL, PGLYRP2, WNT11, HABP4, HSD17B7, IL18R1, CD70, BCAM, KLHL6, KLHL22, PDE5A, CYP24A1, FMO5, SQLE, PHKG1, KLHL36, NOS3, EGLN1, GYPA, TNFRSF11A, MAPK11, CD1B, GALNS, USP7, KRT18, ITGB3, CRISPLD2, MAP4K4, KDSR, KLKB1, DNAJB11, TSPO, NUP62, GAPDH, ABCB1, HLA-DRB5, SLC22A14, TNFRSF18, GDF7, FBLN5, APOA2, GSTM3, KIR3DL1, ABCG2, CCNA1, ATG4B, ULK3, FLT4, SLC6A13, CRISP2, GZMK, ATM, CDKL1, CSNK1A1, GSTM4, NUCB1, FLT3, BAMBI, LPAR3, GRK3, FBLN7, PRSS1, HSD3B7, CTSK, CD52, ITPR1, CD209, LILRA2, FMO4, HAPLN3, GSR, BIRC5, UBE2N, PHKG2, XBP1, UPP1, PPARA, COL26A1, GZMH, SCN2B, PROK2, KLHL5, SFRP1, RPS6KB1, HSPH1, ITGAX, IL20RB, PPIL1, TLK1, PDE8B, HGF, BRPF3, SLC5A9, TIMP2, MMEL1, CAPZA2, CST7, PSMB10, ACACB, PDE6B, PTGER4, DYRK1A, LGALS1, NTSR1, IL1RN, ARNT, OVCH1, KIR2DS4, SELL, COXFA4, TRPV1, SLAMF6, RB1, CYP2R1, RELA, SLC3A2, MST1, CACNA1D, ABCC4, PCYOX1L, PTPN1, SLC18A2, KCNJ15, CYB5D2, RIOK3, RIPK1, ALDH5A1, MIF, RIPK4, GNS, TM4SF1, PLA2G15, SFRP5, SIRPA, NPC1, HLA-G, TNFSF12, KCNH3, GCK, MAP3K1, CNR1, COCH, NMUR1, HRH4, SDR42E1, SIGLEC9, PIK3CA, ADAMTS17, PSMB3, CSNK1E, ENC1, MFGE8, REG4, C8G, LTB4R, SLC29A2, GPR161, KCNA3, LDLR, GPR27, GPR85, PTPRN, IFNGR1, OPN1SW, ASIC3, PMEL, ACE, WNT16, GPX7, CALM1, CELA1, VAMP8, MAP3K8, MGST1, LMNA, KLF5, ARSA, TUBA1A, RRM1, NFKB1, STK39, CXCL9, SERPINB6, STK4, ADAMTS6, COL24A1, IFNGR2, OMG, CFD, CHST12, CRTAP, SLC5A11, LIPM, CHL1, F13A1, C3, IFIT1, VKORC1L1, MANBA, EIF2AK4, CXCL16, CD81, BMP6, PTPRC, SLC15A2, SAMD1, GP9, FPR2, KLHL32, LIPC, HTR3B, PIP5K1C, LY86, LIPA, KIR2DL3, NELL2, ILK, DAPK1, CHEK2, MMP19, CDK7, JAML, TNFRSF14, AGER, SLPI, ADA2, ST3GAL4, SLC2A1, MAPK3, LILRB1, SPON2, BICD1, NOTCH2, CYP2D6, SDC2, SCD5, C5AR1, VDR, KLHL29, TGFA, COQ8A, TAC4, FKBP1A, NOS2, RRM2B, OLFM4, GGT5, MMP25, NEK11, SOD2, S100B, PTGS2, DERL1, CYP46A1, CYP4F2, CCL3, F12, ADAMTS5, SPX, NR3C2, IL27, LOXL2, APOBEC3A, TXK, PKD2L1, FCER2, COL7A1, STX1A, UCHL1, SLC5A10, CHRFAM7A, GP1BA, PLBD2, WNT7A, ENTPD1, SIRT2, TUBB4A, TREM1, PLA2G7, CDK20, ALOX5AP, SLC27A1, PPAT, GPR153, SPOCK1, FKRP, GPD2, STAT3, CTNNB1, IL1R2, CCR7, CSNK1A1L, ACVR1C, NR1D1, CDC42BPB, VCP, FOLR2, CACNB2, PTGDR2, NR2C1, TF, ECE1, NCR3, ITGA6, SLC19A1, NEK7, LRRK2, TMED1, VIPR2, MFAP1, KHK, CYTL1, IL6R, CD44, SCN3A, EHMT2, MADCAM1, FBN2, XCL2, FCGBP, TNF, LTA4H, S100A8, FLRT1, STK38, PSMB11, IL12A, CATSPER1, NR3C1, GREM2, IL17RE, KCNE1, DGCR6, PTPRF, PRKCH, NR2C2, ANGPT2, UHMK1, PRKCI, THRB, P2RX6, PIM1, MCOLN1, CACNA1C, THBD, GALNT1, CCL8, CD5, TTL, GYPC, CTDSP1, CEACAM6, KCNJ11, GPR42, S1PR2, S1PR3, CD1D, CPM, F11R, PRSS36, COL17A1, CALM2, MAP3K11, FCGR3B, ACP3, PLK2, PZP, MAK, NEGR1, CDK12, MMP9, PLA2G12A, CELSR3, NRP1, GDF15, MGAT4A, EPHX2, MBTPS1, TEX14, LGR4, CASP6, COL4A2, TGFBR2, TUBB2A, FGFBP2, CHRNA10, CD8A, GUCY1A1, STIM2, CHI3L1, ST3GAL3, DHRS12, CPT1B, CD27, CTRC, ADAM12, RNASEH1, GLUL, DDOST, IL23A, MAST4, SNAP23, SF3B3, MAPK1, FAM20C, PAK2, GSN, VEGFB, COL8A2, IRAK2, FFAR4, ESR1, CCND3, GPR135, IL10RA, TMED10, DAPK2, ABCB8, MMP17, LPAR1, MITF, LGALS9, GBA2, PIK3C2A, SEMA6B, ANXA1, CD200, CYP4F22, CCL2, DCLK2, GLO1, SLC29A3, CCL3L1, IKBKE, TNIK, LEFTY1, NFKBIA, MCOLN3, DBH, FCRL2, SRC, HDAC10, PRTN3, TNFSF10, MMP1, LDHA, CAMK2D, GPR160, ADORA2A, CX3CR1, IFNG, PIK3IP1, PAM, CAT, TNFSF13, HMOX1, EFNA1, SBK1, BCR, TESK1, NEK3, EDN3, MGST3, ESM1, H4C8, KSR1, AURKC, P4HTM, COL23A1, LYPD5, GPX3, PIP4K2B, CLU, TGFB3, ITM2B, MOK, LRRC17, CSF1, STK40, CDC42, PDCD4, ALDH1A1, STAT5B, RTN3, FURIN, TRPM4, LYG1, TPO, GPNMB, MDM2, FNDC5, ADGRL1, ITGB1, CHI3L2, TGM3, RBBP9, B4GALT1, HPGDS, SYT15, PTPN13, KCNJ12, TEX101, CA6, MCHR1, PAK1, NMB, CDK3, ENPP1, ULK4, ADAM9, S1PR5, IARS1, LAG3, EHMT1, KDM1A, ADAMTS2, H4C12, AGPAT2, DNASE1, EPHB1, OLFML2B, ALDH1B1, ITGB5, TRPV2, PPP3CA, HLA-DPA1, TGFBR1, ICAM3, WDR1, CAMK4, SARAF, MAP3K4, LMTK3, CTSZ, TRAP1, PTGES, AQP1, TNK2, LRRC4B, S100A13, ELANE, UPK3A, RHD, RASGRP3, PDCD1LG2, NRBP1, ABCA13, MMP14, CHST2, ESAM, RAMP3, SLAMF8, EPHA4, TUBB6, GRK4, H4C5, CACNA1H, LGMN, CCR2, PDE7A, PROCR, CD33, EP300, CYP2S1, AXIN2, OVGP1, AMD1, RGS12, DLD, SDC4, EPOR, RARA, BMP1, CD53, MME, FGL2, VCAM1, NRXN1, EIF4A1, PNMT, PSMB8, FGF2, TUBA4A, IL4R, ASIC1, CD300E, NODAL, NEK1, TNFSF14, IMPA2, PCSK7, LRRN3, HSD17B14, H1-4, CELSR2, VAMP2, SLC2A4, NUAK2, RLN2, MATK, CDK11B, SULT2B1, PPIL6, P2RY6, LIPN, RHCE, STK33, VSIR, TNFRSF25, FCGR2B, GPC2, CD47, KLHL35, QSOX2, LAMA5, MAP4K2, OLFML1, CHRNB2, GAK, CMKLR1, GSTA4, KCNQ5, NAPSA, EPHA10, ANGPT1, COL27A1, ADAMTS13, NBL1, STK11, VKORC1, CA14, TNFSF4, CDA, KEAP1, NR4A2, BMPR1A
